Paper: PMC12099067
Gene lists read by software from the paper's tables and supplementary files (Rummagene). Names were converted to human gene symbols, whatever the organism studied; row order is not kept.

Column: MCO2-6-e70218-s001.xlsx-Supplementary_Table_5-Supplementary_Table_5_List_of_potential_LINC02820-associated_proteins_from_CLIP-seq_data_of_starBase_v2_0
Genes (12): ELAVL1, FIP1L1, HNRNPC, IGF2BP2, PCBP2, RBM10, RBM4, RBMX, SCAF4, SCAF8, SOX2, U2AF1
